Paper: PMC13505864
Gene lists read by software from the paper's tables and supplementary files (Rummagene). Names were converted to human gene symbols, whatever the organism studied; row order is not kept.

Column: v1.xml-Table_2-Gene_name
Genes (14): CASP1 CDKN1A CSF1R FASLG G6PC1 GAST GUSB IFNG IL18 IL6 INHBA SAA1 SLC20A2 TYRP1
